Gene lists read by software from the paper's tables and supplementary files (Rummagene). Names were converted to human gene symbols, whatever the organism studied; row order is not kept.

Genes (24): CCT2, CCT3, CCT5, CCT6A, DNAJA3, DNAJB11, DNAJB13, DNAJC10, DNAJC12, DNAJC2, DNAJC22, DNAJC9, HSP90AB1, HSP90B1, HSPA4L, HSPA5, HSPA6, HSPB1, HSPB9, HSPD1, HSPE1, HYOU1, IFT25, TRAP1
Column: CTM2-11-e320.nxml--Unnamed_0
Caption: of HSPs in 515 LUAD tissues and 59 control tissues from TCGA. Of those, **2**  The specificity of HSPs in LUAD compared with other 27 cancersGene SymbolHSPB6HSPA12BHSPB3CRYAB*HSPB8HSPB2*HSPB7DNAJB4DNAJC5B*DNAJC18HSPA2DNAJC27DNAJB1

Genes (13): CRYAB, DNAJB1, DNAJB4, DNAJC18, DNAJC27, DNAJC5B, HSPA12B, HSPA2, HSPB2, HSPB3, HSPB6, HSPB7, HSPB8
Column: CTM2-11-e320.nxml--Unnamed_4

Paper: PMC7888541
